Gene lists read by software from the paper's tables and supplementary files (Rummagene). Names were converted to human gene symbols, whatever the organism studied; row order is not kept.

Genes (170): ABHD16A, ADAMTS4, ADGRE1, ADSS1, AGTRAP, AHCY, ALG8, ALOX5AP, AQP5, AQR, ARL3, ATP2C1, ATRNL1, B3GALT6, BICC1, BMP2K, BMP4, C1QB, C1QC, CACYBP, CAP1, CASP9, CCL27, CCNG2, CD68, CDON, CFP, CHD1, CLEC4D, CLEC6A, COL5A2, COL6A2, COL8A2, COPB1, COPS8, COX7A2L, CPXM1, CRIM1, CSF1R, CSRNP1, CSRP1, CTSS, CXCL14, CYTH4, DCN, DLGAP5, DUSP2, EDNRA, EME2, EXOSC10, EXT2, FBN1, FCER1G, FCGR2B, FGFR1OP2, FMOD, GCH1, GFER, GLO1, GPC3, GPNMB, GSTA3, GSTCD, GTF3A, HAL, HPS1, ICAM1, IGSF10, IL1RN, IL33R, ITGA11, ITM2A, KIF23, LAPTM5, LILRB4, LMO2, LRRC57, LUM, LY6E, LYZ, MANBAL, MDK, MMP13, MPEG1, MRC1, MS4A7, NAV1, NCBP2, NCF4, NDRG1, NDUFB10, NEURL1, NOCT, NPHP1, NPTX2, NUDT6, OSBP, P2RY6, P4HA3, PAPSS2, PCP4L1, PDGFRA, PDRG1, PF4, PHLDA3, PICALM, PITPNM3, PLAT, POP4, PPP1R13B, PRDX2, PRG4, PRKCA, PRSS35, RAB6A, RBFOX1, RBPMS, RGS4, RING1, RPGRIP1, RPL29, RPS2, RPS3, RSF1, SAMD4A, SCG5, SEC24D, SERPING1, SERPINH1, SFN, SFRP2, SGCA, SLC11A1, SLC15A3, SLC1A3, SLCO4A1, SLITRK5, SLPI, SPAG9, SRPRA, SSPN, ST3GAL1, STAC2, STARD7, STK35, STMN2, SVEP1, SYT13, TCEAL5, THAP4, THUMPD1, TIPIN, TMEM87A, TNFRSF19, TREM2, TRIM11, TRIM56, TRIM59, TSKU, TWNK, TYROBP, UAP1, UBE2I, UMPS, VDR, VIP, VSIG4, WDR46, WNT4, YBX3
Column: 12915_2020_880_MOESM11_ESM.xlsx-WT_Phospho1_Microarray_data-TargetID; 12915_2020_880_MOESM11_ESM.xlsx-WT_Phospho1_Microarray_data-ILMN_GENE
Caption: datasets were sourced from the authors. Raw data can be found in Additional file **11**  Additional file 11. Raw data

Genes (17): ABHD16A, ALOX5AP, CLEC6A, CTSS, FCER1G, FCGR2A, FCGR2B, GPNMB, HLA-B, ICAM1, MPEG1, MRC1, MS4A6A, SERPING1, TYROBP, VDR, VIP
Column: 12915_2020_880_MOESM6_ESM.csv--Gene_in_Dataset
Caption: found by Ingenuity Pathway Analysis (IPA) to be associated with glucose homeostasis (Additional file **6**)  Additional file 6: Table S6. Osteoblast microarray candidates involved associated with glucose homeostasis. 21 genes from the WT and Phospho1−/− osteoblast microarray were identified by Ingenuity Pathway Analysis to be associated with glucose homeostasis p = 1.04 × 10− 6

Paper: PMC7584094
